Paper: PMC13573393
Source: Rummagene, which extracts columns of genes from supplementary tables. Genes are given as human symbols even where the study used another organism, and not in the table's order.

Column: 12885_2026_16428_MOESM1_ESM.xls-patientvshealthy-Gene_name
Genes (211): EMX1, ICAM2, SELE, KRT19, CDH1, MADCAM1, SULT1A3, SERPINE1, B4GALT1, BTD, CNTFR, PDGFB, CAND1, EEF1A1, GLIPR2, F10, G6PD, MINPP1, MEGF10, PCBP1, STAB1, APOA4, SOD2, QPCT, CKMT1B, PVR, PTK7, ST3GAL6, FGL1, CRISP3, RARRES2, ANXA6, SPTAN1, RBP4, FEN1, FAP, MYL6, HPD, AHSG, ANTXR1, AGRN, FAM3C, CACNA2D1, C7, GPLD1, AK2, MFAP5, ITGB3, ENG, NEO1, PXDN, MRC2, ADGRL4, C1R, IL1R1, MUC5AC, APOB, LMNA, ALDOB, CD99, INHBC, TMOD3, TUBA8, PLD4, TIE1, CFHR4, PYGM, SLPI, NAGPA, WBP2, APOL1, PROZ, LGALS3BP, DHRS3, TFRC, PCDH12, FURIN, DPM3, BHLHA15, NHERF1, THBS4, CDH6, LECT2, FBLN1, WFIKKN2, MARCO, DSG2, CRELD1, TUBA1B, HSP90B1, PRG4, SPARC, TGOLN2, CLEC11A, NOTCH2, HLA-C, DSC2, ALDH16A1, SELENOP, SNED1, ITGB1, TUBB4B, PDGFRB, C1RL, TXNDC17, HLA-DPA1, SERPINB1, PROCR, VTN, PAMR1, FAM20C, SPICE1, ITGA1, APCS, VNN1, PCYOX1, PF4, TP53BP2, FCN3, C4BPB, LSR, CDH5, MST1, FCGR3A, MMP2, ANG, ADAMTS13, KRT31, BST1, ITGA2, CNDP1, PODXL, SDK1, THBS2, IL6R, GLOD4, PI16, PLTP, GSN, FUCA1, PSMD2, IHH, CNTN3, SYTL4, LCAT, FKBP2, MASP1, APOA1, HYAL1, C1orf56, C8A, WAS, COL6A1, CLTC, RNASE1, GRAP2, PEBP4, NRCAM, ECM2, ST6GAL1, VEGFC, PTPRM, ERP44, CD14, DSTN, ITGAM, LTBP1, COMP, FBLN7, RNPEP, DEFA4, HBG1, PLS3, PSMB7, LTA4H, FLT4, CX3CL1, IGLL5, TGFBI, ANTXR2, COLEC11, F7, ACY1, FETUB, THBS1, STAB2, PROC, LYZ, AXDND1, PROS1, CFHR1, CSTB, AFM, OLFM2, ITGA5, HP, KNG1, ATRN, SPN, ENO3, EDNRB, C8B, GP5, PRCP, SAA4, SERPINA10, GALNT2, TSKU, BPNT2, HMGB2, MGAT5
